Paper: PMC9951432
Gene lists read by software from the paper's tables and supplementary files (Rummagene). Names were converted to human gene symbols, whatever the organism studied; row order is not kept.

Column: 12860_2023_468_MOESM4_ESM.xls-Supplementary_Table_1-Unnamed_4
Caption: Supplementary Material 4
Genes (25): GPR65, SLAIN2, EBPL, ZNF391, RPL34, JMJD8, ZSCAN12, KGD4, RPL10, GARIN1A, SMDT1, B9D1, CSGALNACT2, MRPS21, BZW1, NICN1, DNAJC8, GABARAPL2, BTBD9, ANKRD31, ROPN1L, FRRS1, RDH10, CSNK2B, H3-3A

Column: 12860_2023_468_MOESM4_ESM.xls-Supplementary_Table_2-Unnamed_4
Caption: Supplementary Material 4
Genes (149): METTL22, STPG1, TNP1, H2BC1, B9D1, VRK3, SCMH1, TRPM3, BPIFB1, ANKRD31, H3-5, OS9, ARHGAP26, HABP4, TECR, BRCA1, COA8, SPMAP2, CCNK, RPL31, RBM38, ACOT7, UBA6, NABP1, SLC46A3, RPS18, PKIB, CHCHD10, DNPEP, SLC6A6, PEDS1, MRPL40, THAP4, IGF2, PGAM2, RPS28, IQCF1, SF3B1, VAMP2, SAXO1, ALMS1, TMEFF1, CD164L2, ROPN1L, CALR3, STARD10, ORAI2, HSPB9, CEP152, SMOC2, CDRT4, FAM78A, NOXO1, FSIP1, TMEM191C, TMEM259, ADD1, DBF4, PRDX5, MYL6, RNF4, ABL1, CARM1, NDUFS8, TPI1, PACSIN3, JMJD8, OR4D11, FOXJ3, RNASEH2C, PTDSS2, ZNF621, KIF24, HHAT, GARIN1A, GMFG, FAM229B, SPATA6, MMP1, ZBBX, CABYR, BAZ2B, EDF1, SPACA7, GGA1, FBXO3, PDHA2, MRPS15, KIF23, TMCO5A, NUP50, BUB3, CCDC181, IQCF3, YPEL2, SVIP, RNASEH1, EIF4G3, MT1A, CIAO2B, PIM1, STX8, GRINA, SLC36A3, SAFB, RPL37, TSACC, MLLT11, INO80C, MKRN1, AGFG1, BEX2, SGK1, OAZ1, QTRT1, PHOSPHO1, AK1, CABP2, CMTM2, PAM16, SAG, REEP2, ANKRD9, OTUB1, CDC14A, GABBR1, RPL29, ERGIC3, BTBD9, GFER, LPIN1, GPI, BOLL, TAGLN2, SPOCK1, RIIAD1, GARIN1B, ERI1, LARP1B, WBP2NL, KLHDC3, YWHAZ, GALNTL6, TRIM50, NUCLEOLIN, ATP5MC2, PPP1R16A, NDUFA9, FRRS1

Column: 12860_2023_468_MOESM4_ESM.xls-Supplementary_Table_3-Unnamed_4
Caption: Supplementary Material 4
Genes (19): VAMP2, ODF1, RPS11, ANKRD31, RPL10, ACTRT2, ROPN1L, RPL37, RPL10A, SLC36A3, SGK1, LYPD4, GSTM1, SELENOW, DNPEP, UBB, FOXJ3, MLLT11, B9D1
